Source: Rummagene, which extracts columns of genes from supplementary tables. Genes are given as human symbols even where the study used another organism, and not in the table's order.

Genes (11): ABCB1, HPRT1, MTRR, RFC1, ABCC1, MTHFR, MTR, GGH, ATIC, FPGS, MTHFD1
Column: ol-18-03-3115.nxml--Gene_symbol
Caption: cases of AL. The expression levels of RFC1 (median: 0.40, P<0.001; Fig. 2A and **Table IV**)  Folate pathway gene expression in patients with AL with and without relapseRFC1GGHFPGSTSATICMTHFRMTHFD1MTRRMSABCB1ABCC1

Genes (10): GGH, ATIC, ABCC1, MTHFD1, FPGS, MTRR, ABCB1, MTHFR, MTR, RFC1
Column: ol-18-03-3115.nxml--Unnamed_0

Paper: PMC6704278
